Paper: PMC7870626 (part 3 of 7)
Gene lists read by software from the paper's tables and supplementary files (Rummagene). Names were converted to human gene symbols, whatever the organism studied; row order is not kept.

Column: 204_2020_2970_MOESM1_ESM.xlsx-cI_Tebufenpyrad-Gene_ID
Caption: Supplementary file1 (XLSX 16231 KB)
Genes (2126): NME1 RPS6 ZWINT ARHGEF12 NDUFA1 RGS2 PTPN1 H1-0 NTRK1 CCND2 MRPS2 RGPD2 CTNNAL1 CDC20 TRAM2 HSP90B1 RPS3 LMNB1 MCL1 ATP1A1 METTL2A F2R RHEB RUFY3 ABCF1 SYTL1 RPL36A EIF4G1 NPRL2 ENOPH1 HIF1A PRKACA COQ8A VKORC1 SAT1 RPL7A FIRRM ANP32E HSPA8 MAP2 MAST2 TM2D2 PPCS FGFR2 MRPS23 DCTD GNA11 MT1G HSP90AB1 TMEM50A SCCPDH CDT1 PTPRCAP HOXD4 MELK GOLT1B MLEC CALU RNPC3 DAG1 MRPL19 TGOLN2 SRP9 RPL32 BRD2 INSM1 NOTCH2 WASHC4 EPB41L2 GDPD3 GRWD1 AURKB RPS5 MARCKS BPHL NPC1 SLC35B1 PLS1 GTF2H2 SEMA4B SMIM15 PECR OGA SKA1 TCEAL9 VAPB STOML2 SOCS2 TIMM9 TM9SF2 NR1H3 YKT6 CDKN1A CRKL ENOSF1 ZNF420 BBC3 GAGE2A POLR2K ADAM12 FBXO7 DDIT3 NUP93 NRG2 CCNB2 MPZL1 ABCC1 MND1 SEPTIN5 EMG1 HAPSTR1 GXYLT1 ACTG2 TRAF6 ZNF555 JMJD6 PUS7 CES1 HLA-E PPP1CB CRABP2 C1D DENND2D RPA3 TIPARP GNB3 USP1 SGPP1 MCUR1 ACBD3 OXCT1 CNKSR3 ROBO1 UBA52 SMAP1 SPTLC1 RAB31 LRRFIP2 CTSS TNFRSF21 EPS15 TK1 MED12 PAFAH1B3 ZNF587 REL SYT1 HSPA4 CCNH SCAND1 CHRNB2 SLC18A2 ABCB10 AXL RRP8 NCAPH COL16A1 MSRA ARL4D BAAT ETFA RPN1 PHKB IGHMBP2 ERO1B MUC20 IRF7 VBP1 ENC1 RBM12B FBXO22 ATG4C USP6NL MBNL1 POLE2 EXOSC8 MAPK3 MAPK9 INSIG1 CBX4 ATF6B CXCL5 ALDH3A2 SRSF9 ERBB3 ADI1 ATMIN SLK ZEB2 BAX UBB CDH5 HMGCR TMED7 ITFG1 TM7SF3 SUMF1 TEX10 STK25 SUZ12 ETV1 DNAJB9 SLC25A46 MYCBP2 PAPOLA CPSF4 ACTA2 PRAF2 CHMP2B HPN PIGB KCNG1 NOLC1 UBE2L6 SMC3 PPP1CC B3GALT6 GUCY1B1 AKR7A2 KCNJ8 PAIP1 LPAR2 KLF5 KIF20A OLFML2B ID1 DDC PAK1 COMT VRK1 BLOC1S2 SPMIP6 NET1 ATG3 DDIT4 TGFB3 LRP1 CAB39 FPGT CENPE NOP56 PGF USP18 BAG3 RAB21 MTA1 KDM5B FAH CSRNP1 PAFAH1B1 ID2 PCDH8 AURKA CTNNB1 LAT C5 MLLT11 FOS NANOG POLR2H NEIL3 NAMPT SLC25A6 RPS18 CIT BIRC2 IGFBP2 TXNDC5 APP RECQL CYBRD1 HS2ST1 HSD17B8 CDKN3 NEFH EED PRDX2 DCTN6 EIF3K GEN1 H1-2 AK3 RAD54L PSMD12 C1QBP USP14 CTTN POLB GUSB NVL GARRE1 IER2 H1-4 EBNA1BP2 PRPF4 MSL2 ATP5PF DNM1 USP22 GLI3 FAM13A NEK2 POLG2 CTNND1 GRB14 MYL4 NFKB2 H2AC6 ZDHHC16 PYGL CEBPZ MBD4 CTSD KRT17 TXLNA CEBPD KIF18B B2M CSNK1E TOMM20 DNAJC15 CHERP UQCRQ SGO2 CASC3 SATB1 ZNG1F TIMM22 UCHL1 NR5A1 GALE KTN1 DDX10 CCND1 NUCB2 ZNF589 DEK HMMR MBNL2 SULT1A1 SULF1 SNRPB S100A14 DPP10 SHB STX4 TMEM97 FASTKD5 PNKP FBXO11 NUF2 DHFR ATRAID SORBS3 MRPL58 RGPD1 TRIAP1 SLC39A10 PRKACB SMC1A LRRC41 MUC1 VPS4B CALM3 TOPORS CXCL12 CEP57 PPM1D NQO1 SH3BGRL3 SEC23A MKI67 ASS1 PXMP2 FAM229B TWF2 SCN3A APPBP2 SLC27A1 TSG101 ATAD5 CYP2C9 KNSTRN EMX2 IFI27 SMAD5 CHP1 IL13RA1 NT5DC2 DDX42 UNC50 ZNF586 TRIB1 HADHA RHOV LIG1 XRCC5 PHF5A SOX9 APEX1 KIF11 NR1H2 SLC7A5 PPP2R3C RASSF1 FDFT1 SLC1A4 SMC4 PBK PAICS CTPS1 SFTPA1 CRYZ UFM1 CASP3 XPNPEP1 NR3C1 RAD51AP1 GPC1 RUMY3 POLE3 ARNT2 EVL DACH1 CYP51A1 TPI1 PCDHA9 HELLS TXNIP ARF4 BANF1 PLGLB2 CSNK1D PMVK ACADM CREB1 GABPB1 SYP ABCB6 HSPG2 DRAP1 GTF2H2C TUBA1B KCNK1 PPM1E CIAO3 HNRNPF PRDX1 PHLDA1 SESN2 GNPDA1 SUMO1 LSS REEP5 PAPSS1 FCHO1 SMIM19 BID RPL36 BTN3A2 PSMF1 ZW10 TRIM2 LMOD1 AIFM2 MSH6 CDCA3 PRKAG1 GSK3A TP53BP1 ZMIZ1 BUB1 PPM1B DUSP3 UBA3 POR NUP133 CEP55 ABCF3 RTN2 SLC35F2 CD320 DFFB SPDEF ABHD6 IDE COL5A1 SLC2A1 PANK3 RBM15B SCP2 ARIH2 IFITM1 TES PAX6 TBP LSM5 SLC2A6 KLHDC2 NR4A2 SLC5A6 ETFB RAC2 KHDC4 E2F1 LAP3 DTL EIF1 SLC25A5 PEG10 HCK P4HB CGRRF1 MAFF WIPF2 SEL1L GLB1 BCL2L11 PUF60 FKBP5 L1CAM CHMP4A DOCK2 EI24 SRPX FAS TXNRD2 HSPBAP1 POMZP3 PLK3 ABCA6 MAFG MORF4L2 CCT7 PRR7 HES1 MAP1LC3B HSPA13 HMGA2 KCNQ3 KCNQ2 H2BC5 MXRA5 DCK NRG1 MED21 FEZ2 CAPN1 DPH2 PSMD9 FAT1 CHUK PRR11 TFAP2A NCK2 FCER1G BDNF LRCH4 SRSF1 GOLGA2 RAD51C BCL2 MALT1 SNX11 POP5 RPS7 PAXIP1 NNMT AP2M1 TMEM167A TAGLN CEBPB LEF1 STAP2 ARNT JAK2 POP4 SLC25A14 HSP90AA1 DYNLT3 AKR1B10 RUVBL1 ASPM NCAPD2 IRS1 PCNA COPA NIT1 ZNF367 DRD2 SPAG5 DYRK3 STMN2 CLDN5 LPIN3 TNC CTH KDELR2 DLGAP5 NUP88 ESRP1 ITPKC TNFRSF10B CIAO2B CHAC1 ASAH1 TIMP1 MANF TPPP3 CAST FYN PGA5 CDCA7 CCNC SACM1L IQGAP1 RACGAP1 MED24 BCL7B TSPAN3 ZMYM2 STIMATE FGF2 POC1B-GALNT4 COL11A1 KRT18 MNAT1 INPP4B TNFRSF1B CALM1 ONECUT1 PARP2 S100A13 GFUS FGF7 H2BC13 B3GAT1 RPS27A UBE2Q2 DUSP1 SDC1 BAD ANKRD26 MAP1B PIK3R1 TBC1D31 MRPL13 TXNDC9 PPIA FKBP4 PRDM10 CYP26B1 VAMP2 GPHRB ALDOC SRM IKBKB NPTX1 TIAM1 IGF2R BIRC6 NHLH1 SKP1 ANXA8L1 LIPA SUCLA2 CRK PSME1 CSNK1A1 ME2 VEGFA RPL7L1 ABCC5 ARHGEF2 GGH H2BC9 CARMIL1 ITGAE APBA1 ZNF274 GLRX DPM2 SIX3 IFI44L ARL1 ZNF180 B4GALT5 TPX2 ATP6V0B PGA3 ZNF318 GREB1 JKAMP BCL2L2 CDK13 LHX2 ZNF165 NDRG1 KCTD9 KCTD5 JUNB LPGAT1 SLC37A4 CDH10 RPL6 SMAD4 RASA1 SPEN EXOSC5 SPCS2 GABRB3 CDCA4 CNPY2 CERT1 FPGS ADM DUSP14 RBFOX3 VEGFD LBR ZNF395 ADH5 PCMT1 NFYB HSPE1 H2BC21 RPL8 RNF121 STAT1 CHEK2 GAPDH PSMD2 SYT4 PRC1 RNASEH2A PIGF FSTL1 VAV3 UHRF1 PLOD3 CDC25B GSTM1 AGL GDI2 SMC2 PMM2 SMAD3 SNRPD3 CCN2 JADE2 CRY1 COL1A1 ANKRD36B EFCAB14 RNASE4 PPARA GSN SNX7 ANKRD10 H3C2 STAT3 TYMS ILK AKT1 IER3 PDGFB NRXN1 PGAM1 NR2F1 NEUROG2 TFAM DAD1 IARS1 ATP6V1F KDM3A C2CD5 PIP4K2B GIMAP8 GTF2A2 MACF1 DLD FASN IDI1 CEMIP2 TXNL4B EXT1 MEF2C TCTN1 XBP1 HSD17B10 CIAPIN1 H2AZ1 MAP6 PCCB HEATR1 RPL13A GFOD1 UBQLN2 LDLR NUP37 PLIN2 CYCS MCM2 ADORA2A DUSP11 PHKA1 ACHE SMARCA4 DCC ATP6AP1 TBX2 GRM4 CDK2 PSMC1 CASP9 STAMBP CXCR4 AP2B1 NUP50 ELAC2 LMNA AASDHPPT MAPK1IP1L TUBA1A PROS1 CREBBP SNX13 H2BC12 PIK3C3 CLTC TJP1 SLBP SQSTM1 RBM34 SH3GLB1 SLITRK1 RALGDS H2BC3 P4HTM RWDD4 ATP6V1B2 ATP1A2 MEX3B CES2 LILRA6 PDS5A SMARCC1 CACNA1A DMAC2L TRAM1 PDIA6 XRN2 TCF4 NDUFV3 WNT5A SPC25 NOTCH3 FANCI TUBB2A MAT2A PDE1A ECI1 CKS2 SDK2 EGR1 ATP6V1D RNH1 GNS GPS1 SNRPG CIRBP MTHFD2 COL4A2 DLL1 ILF2 NAA20 EIF4EBP1 TIGAR PUS1 EXOSC4 EEF2K SMARCD2 FTL PLAGL1 PLK1 CYP2C19 GRIK5 KIT VPS28 BECN1 ALG8 MT-ND6 TRAF1 VAMP7 UNKL MEFV DSG2 SRXN1 DEPDC1 COL4A1 COG2 H2AC15 CLIC4 CDC45 CHKA GPX1 G3BP1 SYNE2 STEEP1 PEX3 CTSB SPTLC2 SEC11A MTR ATF1 TOPBP1 GIMAP4 MMP9 ASB3 E2F8 TATDN2 DLL4 RB1 MIF PLCB3 HSPD1 CRELD2 PTEN RBKS DEPDC1B CCL2 MCM6 CDC7 ADGRG1 GINS2 GGT1 NHP2 FSAF1 GJA1 CHST11 MRPL40 SEMA6D DHRS7 SUV39H1 RPS10 SGCB HSF1 ATP6V0E1 GEMIN5 ARPP19 CAMK2B GRB10 HEBP1 SEPHS2 DMTF1 GSTZ1 PLSCR1 CISD1 RBP1 ENDOG MAP1LC3A ZBTB41 PWP1 LUM UBR7 ZNF217 RNF167 SACK1D RFC2 MTMR2 BRMS1L CNPY3 NGRN MORF4L1 TNIP1 NCBP1 NR2F6 RHOB BDH1 MRPL3 GDPD5 MYO10 UQCRFS1 PAK4 PIK3CA BLMH PSENEN DBF4 UEVLD GSTM3 AARS1 ZRANB2 ARFIP2 ARSG ITGAV RBM20 MKNK1 ASCC3 ATP5F1C CMSS1 NUDT21 EIF2S2 CCP110 MVP TNFAIP3 HOMER2 FUT4 ORC1 TAF7 SERTAD1 RPAP3 SEPTIN10 CDH11 CERK BCAS2 EIF3C KIFBP OTX2 LDHA JAK1 C1orf162 KIAA0753 RPL26 SOCS1 SLC6A8 TUBB6 CACNA1B CDCA8 IFNAR1 TIPIN ASNS PGK1 NFATC4 WDR12 RAD9A HDAC9 CCNE2 TCERG1 ELMOD1 MSI2 BMF ACAA1 FGF8 KLK2 TUBB2B ESR2 SELENOW NENF MINDY1 ABL1 CHN1 TTC4 SYPL1 HMOX1 SCYL3 AMZ2 RPL15 RRM2 AIFM1 CENPF SNCA NSG1 AP3M1 VIM UBE2K PCDHA1 MAP2K5 FIG4 PVR ARHGAP9 PTPN12 RANBP2 ARHGAP8 ST3GAL5 CCT5 PPIL1 HERPUD1 ALDH8A1 FEN1 RPP38 CYP2D6 RRP1B PSMD4 RAD50 RAB6C PFKFB4 ST7 GABBR1 RPL17 FSD1 CTTNBP2 ADSL FOXO3 HTRA1 IKBIP BLVRA ACADVL GUCY1A1 ATP11B SLC1A3 MSH2 C6orf62 PDHX FHL2 S100A4 RAB4A STXBP1 FDPS AR FOXJ3 ZNF682 MPO PFKP RAB11FIP2 FKBP1A COPS7A PSMD8 FBL RPA2 LSM6 GADD45G DUSP22 GPATCH8 PGM1 SRSF2 MYL12A SRP72 SLC17A6 CENPW TRIP13 FAM20B FAIM INPP1 ACAT1 RRM1 SEC62 TMEM185A MAP2K4 CIB1 NRCAM CHIC2 RPS27L NFIL3 LRPAP1 CLTB CDK1 ZP3 SCOC ABCC2 METRN NFATC3 NUP107 FURIN PLA2G15 NUP85 SEMA6A COASY RPP40 RARA HAT1 PPP2CA COPZ1 EGFR POLR2I UBE2C ATF6 KHDRBS3 GSTO1 CCND3 HNRNPM ABCA1 KIF4A PCLAF GLDC PHGDH HAUS1 HK1 DECR1 HSPA1B TBPL1 EBP RMI1 TUBB4B CCNA2 DHCR7 WDR3 AMDHD2 ARPC3 PTK2 CDK5R1 THEM4 SLC35A1 CRTAP ALDH2 NOTCH1 CCNG1 TOP2A TTC17 AMER1 TERF2IP RTKN NDUFB3 RHOA AKAP8 MYBL1 ATIC FERMT2 CASP10 PFAS PSMD14 PIN1 SLC2A3 MRPL36 PIH1D1 PPARGC1A AHSA1 SLC75A1 GRN OIP5 NUDCD3 TBC1D9B TERT EIF3E MCM10 NCEH1 HDAC2 DNA2 HEXB EBF1 ATP11C MCM7 PSAP PSMC3 MCM3 HSPA6 CREBRF TSKU PRUNE1 NIPSNAP1 CAMSAP2 ITGB1BP1 DMRTA1 PTK2B NES TNFAIP8 OPHN1 TACC3 STXBP2 CANT1 TLE1 TIMP2 LSM2 ETS1 PDHB H2AC19 RAB1A MYCBP ANXA5 PLXDC2 EPHX2 SLC71A1 IKZF1 EFNA1 ACAT2 RPL3 RXYLT1 CASP2 LAGE3 EXO1 MYLK STEAP1 PPM1L PDE4C H2AC8 RPL11 ECH1 NOL11 CITED2 CXCL1 SUPV3L1 SSR1 SPAG7 APTX ATF5 ELOC ALDOA HSPB1 IRF1 TIMM17B FZD2 ZNG1E TM9SF3 IARS2 SLC3A2 PRKAB1 HPRT1 FOSB KCNF1 OXSR1 MDM2 CDK7 STAR FTH1 TRIB3 CTCF BRD3 CBR1 SLC5A5 PSMG1 MITF P2RX3 CORO1A CNN3 CCDC92 KYAT3 ATF4 LIMS4 MAPT MEST SERPINE2 DERA PSMC6 ZFAND1 IFNGR1 CLPX CBLB COG4 ZWILCH IFI44 SLC35A5 EIF3A PSMA4 ASF1A MCOLN1 TRAP1 MRPL14 MAPK13 GINS3 CYP2E1 BTG3 KIF15 EPHX1 F3 KRT19 ATRX MBOAT7 AMY1A GOT1 SENP6 TRIM13 PCK1 GSTP1 SST NRAS DNM1L CENPH GCLC ZNF451 KIF23 DNMT3A NOL3 ARID4B MRE11 RRM2B CEBPA EXTL1 GRIA2 EPHA7 NIPSNAP3A KLHL21 SLC35A3 MAN2B1 DUSP6 PRKAB2 PRMT5 SLC1A2 SAMHD1 TMEM65 PRKDC DLAT ISOC1 COPB2 RELN EDEM1 STAT4 GSTM2 TMEM190 RFC5 TMX1 MAPK1 ARID5B TLK2 BRCA1 ICE1 GAS2 CKS1B DNAJB14 RPL19 TCTA PINK1 EIF4B ZNG1A STMN1 BZW1 TNFSF13B CD58 TOMM34 COX6B1 TAPBP EP300 IL4R RPS20 KIF14 DFFA GSK3B CYP39A1 CRIM1 TGFBR2 CENPK GSR CDK19 GMNN UBE2G1 EZH2 NISCH ITPR1 AMY2A CDH2 CCNF GAGE1 CPS1 IL23A H3C10 NFKBIB FLRT2 MCM4 H2AZ2 KAT6A TAF9 G6PD CPNE3 ME1 EEA1 LGMN CLSTN1 C1S TMEM128 NCAPG CDC16 CNOT4 SNRPA TENT4A ECD TP53I3 GPHRA CD24 EPHB2 ORMDL3 DSG3 NAIP RAE1 RABGGTB OPN3 VGLL4 CCNB1 PPP2R5E ALDH7A1 CHRNA4 VWF DBNDD2 BUB1B EBF3 CDC6 SPTAN1 CDC25A SLC2A14 KAT6B YWHAB GLUD1 HSD11B2 PSEN1 NMT1 NEUROD1 PSIP1 BEX3 EEF2 HS6ST2 SYT8 YTHDF1 SOD1 ANXA7 USO1 MAPKAPK2 RPL27 PPP1R15A NOSIP PEBP1 ZBTB35 SOX4 ZNF114 PSMB3 LYAR CETN3 ATAD2 TARBP1 TCFL5 NFKBIZ GATA2 UBE3C PRKAR1A HTATSF1 CDK5 RPIA TSC22D3 ALDH9A1 OAZ1 KIF5C TST MTHFD1 EPRS1 ASGR1 IFRD1 KIF2C CCDC85B PSME3 SCRN1 MRPL15 TMED10 RPL9 CDKN1B NRIP1 PPP2R5A PFN1 H2BC14 RPL39L PCBD1 PTPRK WARS1 XPO7 UQCRC1 RPS25 GNMT POU4F1 ALAS1 PFKL SMAD1 OST4 XIAP PSMB6 TESK1 GAP43 DNAJB6 ADCY1 GNAQ GNAI2 HERC5 CTHRC1 ATP2C1 MORN2 CSK FOLH1 PCM1 ELOVL6 VAT1 PRDX3 KLHL24 ORC6 PRKN PSMA7 ADAM10 CFL2 H3C3 MTFR1 SLIT2 MRPL53 NAV1 HADH NR4A3 TXNRD1 ZNF469 NFKBIE RPS6KA1 PIK3C2A OTUD7B HMGCS1 MYB PDIA5 GNB1 STRBP H2BC15 PPOX SCARB1 PLRG1 CCDC86 HIKESHI CENPU TGFB2 MRPS6 CLEC4A CALCOCO1 WFS1 ACOX1 GPI PRL GBF1 EPHA3 DIPK1A MDH1 USP7 PRELID3B LYRM1 NR2F2 CHAC2 DLG4 MICALL1 SLC38A1 PAF1 RRS1 NME2 UBE2T IFITM3 BCL3 BSCL2 OSTC MRPL12 AIF1 CREG1 PSMD3 TPM1 SHC1 NRF1 RALA SGCE DDR1 CLK2 FZD1 PRKCZ RPS2 RTN4IP1 STAT5B BZW2 MTAP ZBTB21 PLEKHM1 GTPBP8 MTF2 DNTTIP2 NFKB1 UBE2A SYNGR3 ARHGEF9 MTF1 SRD5A1 ENO2 PHLDA3 RNMT PDHA1 TSPAN1 IDH3A ZFAND2A GAA SLC11A2 MAPKAPK3 TRAK2 COX8A PRKG1 PIGP MYC HSF2 FBXO21 PIK3R4 PSMD10 ABCB1 PARP1 ZDHHC6 UTP14A KDM5A TALDO1 EIF1AX TMEM126A HLA-B ATP5F1B RAC1 RPL22 NUDT5 TOMM70 CDK6 LEPROTL1 RPS13 TIMELESS ARIH1 NFKBIA P4HA2 SSB STX1A CARS1 GNAI1 WDTC1 TUT7 NAA50 CDC42 RAI14 KEAP1 GIN1 TOR1A RAPGEF2 CREM KAT2B FLNA AATF SGK2 SNURF PPP2R1A PSMA1 FOXO4 ETF1 TRPV1 NOS3 KARS1 NCAM1 SHCBP1 VDAC2 TCEAL4 LAMP1 CHEK1 CS MBTPS1 BTG2 HDAC6 GTF2E2 TF CALR H3C4 KNL1 GLUL PI4KA HECTD2 TMCO1 ATP5MK SRSF10 RFC3 HEXA PGRMC1 BLTP2 ST3GAL1 MPDZ PPIE RNF145 SLC25A27 ITGA4 RAN MRPL37 PPA1 BRIP1 TLCD3A RPL35 GGCX PECAM1 H2AX EIF3D IGF2BP2 TUBG1 GLOD4 PRKCB RPSA WIPI1 ZNF260 BRPF3 BLCAP MPC2 PSRC1 POU4F2 NFE2L3 SCARA3 IPO13 ISL1 H2AC11 GMIP PTPRF COQ5 SRSF7 KIF18A DAXX RAD21 CARD8 GALNT3 SLC27A3 NR1D1 CDC26 VPS37B COA6 NLRC5 LOXL1 PSAT1 GINS1 AHRR SKIC2 SMARCA5 TP53 NUSAP1 CMPK2 NPDC1 AEN CIAO2A MRPS17 PDCD6IP VDAC1 PARK7 GPX4 IGF1R NOP58 BCAT1 SYN1 ERO1A DDX60 PIK3R3 HCST SLC6A3 CNN1 DNAJB4 SDHB XPC DAAM1 ZAP70 SLC25A4 ACP1 MYO18A NGFR HMG20B RPL4 BCL2L1 HSPA9 SULT1C2 HYOU1 PDK4 SLC30A1 MAP3K4 USP54 ITGB1 POLR2E ZNF41 FKBP14 NCAN SPRED2 RUMY1 SPOPL KLHL9 ANLN KRT81 AKAP8L ETNK1 WDR7 EXOG TRUB2 B4GALT2 LAMC2 MMP2 RSU1 MAPK12 BNIP3L E2F7 MYBL2 PRKAG2 PIK3C2B KCNK9 EMX1 ACSL1 CD55 TIMMDC1 RNF19B PLSCR3 GRIN2D DNAJA3 NDUFV2 IGFBP4 FN1 RRAGA UGDH GADD45A ADGRE5 PRKAA1 ATM CCNG2 CYB561 NCOA3 ORC4 NUP62 BIRC5 RFC4 CHMP6 EEF1G GET1 MAP4K4 ITPR2 CLU HSPA5 PXN TIMM23B RFNG YIPF5 AOPEP RPL28 PAX3 PTPN6 PRKX EN1 CASK BCAT2 NEFL PSEN2 PSME2 HACD3 TMEM14C APLP1 TPD52L2 AQP1 ACTN1 WDR43 LRP10 SIRT3 PLEKHJ1 CCT6A EIF2S1 EIF2B1 ADAT1 ATP1B1 MAPK14 ICMT NDUFA13 HSD17B11 ARHGAP1 CDK4 IFITM2 CTSL PGM3 HES5 ABHD4 EAPP NUS1 HMBS CAT CAPS GADD45B ACLY CDCA5 MAD2L1 LPCAT1 MRPS16 CD19 MDH2 MAPKAPK5 HSPA2 BBS10 TPBG LSM1 GNAS ROCK1 CYC1 GNB5 HLA-A CHAT PITPNA B4GAT1 PTX3 MAGI1 GCLM HOMER1 RBM6 KIF13A MYL1 COL1A2 LYPLA1 DUSP4 ARRDC4 THAP11 PTTG1 POLR1C OLIG2 WASHC5 SKIC8 DCX GSTA4 FGF18 DCUN1D4 RRP12 ACTN2 NCK1 FLAD1 MDK CASP7 DAPK1 STIL SNAP25 DYNLL1 TCEA2 CPOX TTK DENND3 AMY2B AHCY FRS2 C2CD2 SPR EEF1B2 COL2A1 EIF5 ANO10 FBXO5 ELAVL3 WASF3 PPARD RPL29 GSDMB PMAIP1 SEMA3A INHBE NOC3L TRAPPC3 KLF6 RSL24D1 DHX15 DDB2 HDGFL3 IFRD2 INTS3 YWHAZ DCP1B TMED2 ANXA2 NUDT9 CEL FOSL1 ANGPTL2 COXFA4 IKBKG DNMT1 DHX29 TMBIM6 INA SLC25A13 CLK1 ADO NPEPL1 NPTX2 COPS5 HBA2 MOB1A SNAI2 PLP2 MOK STK10 RFX5 RIPK1 VPS72 GNAI3 RNPS1 UBE2V2 TSEN2 NNT ELP1 ACADL ELAVL1 ISG15 MED1 SELENOS IPO5 TFDP1 BCL2L13 GMPR2 PPP1R17 SOS1 RELA CSNK2A2 NSA2 YME1L1 TPR CRISP3 DNAJB1 RPL24 OXA1L DHDDS ACTL6A DSC3 PHLDB2 GDF15 BTK PLEKHA7 MMADHC TPRKB PRKCD ADAM8 IFI6 CNTN1 STUB1 APBB2 ABCC4 ACD ASF1B RPLP0 SMNDC1 TUBB3 RBX1 RAB27A FBXL12 SIX1 NFE2L2 AKR1C3 DPY30 ACE KRT6A AKR1B1 MSMO1 SESN1 ORMDL2 CANX ATG12 SNX6 SLC47A1 FAM174A JUN NAT1 UBE3B MAP7 G3BP2 PKIG COIL

Column: 204_2020_2970_MOESM1_ESM.xlsx-cII_Carboxin-Gene_ID
Caption: Supplementary file1 (XLSX 16231 KB)
Genes (2174): MAT2A MAPK14 PIK3C2A PRKCZ RRP8 PLS1 NUSAP1 POPDC3 ELOVL6 NUP133 AMY2B SACM1L CYP26B1 TIMM22 FTL SNX6 DERA RPS20 BCL7B H1-0 RUMY3 PFKL GOLGA2 CHAT PSME3 FANCI DPM2 HNRNPF MAGI1 SFTPA1 PIERCE1 RBM20 ITPKC CIT MAPK1 LRPAP1 ABCF1 PHLDA3 SYNE2 CYP2D6 RBX1 NHP2 HSPA9 PIGB HNRNPM EIF3E RNF167 ZBTB35 MCOLN1 PIGP SIX3 GDPD5 MYCBP2 FLAD1 UBE2G1 CHEK1 MRPL37 GAS2 NUP37 VPS37B DENND3 SST PHKA1 GET1 ZAP70 VRK1 DNAJC15 COG2 NUP50 SIRT3 MND1 RPL19 RTKN ARHGAP8 ATP5MK MAN2B1 MT-ND6 TNC ATP2C1 TRAPPC6A NR1H3 RGPD2 NR1D1 CAMSAP2 SMIM19 ATP1A1 IFNAR1 CRISP3 C1QB FTH1 BRMS1L PSMB6 FKBP14 FUT4 TARBP1 HAUS1 MSL2 SYT8 LDHA CDK4 IL4R SMARCA4 RRP12 AMY1A NDUFV2 BCAT2 RMI1 RPL36 CIRBP HSPG2 POLG2 LYRM1 SLC5A5 RSL24D1 WDR43 DSG3 SLC35F2 MCM3 HIF1A LYPLA1 TFAM GPX1 H3C2 SNRPB RPSA INA BCL3 UTP14A KARS1 CKS1B RARA TUBB4B STK25 ACBD3 PSIP1 PAIP1 PDHX PRKAB2 HAPSTR1 RAD54L CASP7 LSM2 SESN2 PAF1 PINK1 MRPS2 UBE2Q2 SLC11A2 YWHAB GEMIN5 FZD1 ABHD4 APTX TMEM109 KIFBP NCAPG CTHRC1 ABCB1 TST SLC39A10 BANF1 KRT18 PSMC6 SULF1 ANKRD10 FAM13A IGFBP4 FBXO7 DCTD RNPS1 MAPK9 NSA2 RPL8 ZNF420 BLCAP POU4F2 SNAP25 PPA1 EIF4G1 CITED2 EIF3K TRPV1 TLE1 GAP43 COL4A1 PSMD4 TCEAL4 GNAI2 DMAC2L MOK FCGR1A ECD PAFAH1B3 CDC6 C6orf62 USP6NL SRSF2 CFL2 JMJD6 SPRED2 COPS5 CXCR4 GSK3A DMTF1 APOE TACC3 CRK C1orf162 CDK1 HLA-E PDE4C CNPY2 PDCD6IP ID1 GRIN2D SEMA5A RBBP5 TPPP3 TUT7 EIF4EBP1 TF HEXB PCDHA9 RTN2 ACSL1 RAC2 PRR11 MYBL2 PLCB3 CASP10 GABARAPL1 GLB1 WASHC5 CYP2E1 TESK1 TCERG1 DECR1 EXTL1 SLC25A4 SEC11A MAD2L1 THAP11 DPH2 MLEC PRAF2 MRPL3 BZW1 FPGT RBM6 PITPNA SLC37A4 ZNF180 DUSP11 TPX2 MRPL40 TXNL4B H2BC21 SUPV3L1 PCLAF STAMBP DAD1 CD4 HS6ST2 COQ5 MYBL1 SH3BGRL3 TBPL1 SESN1 ALAS1 TMEM14C ACADVL TIMM9 PYCR1 GSTM3 MORF4L1 LSM5 RPL22 STMN2 HSP90AA1 TRAM2 GSN TPM1 KIF5C NDRG1 HSF1 NFKBIB ALDOA FLNA MRPL58 UBE3C PARK7 PUS1 OST4 GAGE2D NIPSNAP3A RPL9 AIFM1 SOCS2 CENPU CENPF ZNF589 MRPL19 RPS7 PLA2G15 HSF2 GRIK5 MSI2 SHCBP1 ADGRG1 ARHGAP9 CCNG1 HSPA2 RPL7L1 IKBKG MTF1 SRSF1 KRT81 OPHN1 MAPT PFN1 HCST FKBP5 ACP1 CD8A AQP1 NR1H2 ATP5F1B SLC25A6 SNX11 TPI1 ILF2 PDIA5 FBXO22 RELN H2BC3 SGPP1 CXCL12 ITGAV CSF1R AK3 PAICS AMPD3 CAB39 ADH5 LPGAT1 POC1B-GALNT4 DEK EBP TMED2 SLC25A27 C2CD5 GLUD1 CCT5 PECR DLL4 MBNL1 RET PRKAR1A ADGRE5 ICE1 DLAT DNAJB9 NIT1 NRAS PDK4 AHSA1 TBP PRC1 DHCR7 RPL24 PGA5 CNKSR3 GRB14 OXA1L EPHB2 CALM1 ABCC1 SCARB1 RGPD1 ARHGEF2 MORN2 TPRKB GSTZ1 AP2B1 MELK EGR1 MTAP MUC1 TTC17 ELAVL3 PGF FABP4 PSMA1 INPP4B PRDX3 WDR7 SKIC8 RSU1 RPS6 OXSR1 PPARD SYNGR3 SKIC2 KCNQ3 OPN3 GALE FAH ZNG1E RAE1 USP14 VPS28 MACF1 CALCOCO1 PDE1A CARS1 C5 GNAS PRKAG2 ILK PSEN2 TFDP1 ATG12 ABHD6 ARL4D TRAPPC3 MSH6 DDIAS GXYLT1 HEATR1 PSMF1 GRIN2C UBE2V2 MPI FLRT2 ELP1 TRAF6 BTG3 CASP9 ATAD2 CDC26 ME1 SELENOS SDHB MICALL1 XBP1 RBM15B CDCA7 CEMIP2 HSD17B11 ATP1A2 SLC2A1 IGF2R TMEM128 WDTC1 ME2 RPA3 JUNB MCM7 DAG1 PCDHA1 ANO10 P4HA2 SMAP1 ORC1 BIRC6 BAD WNT5A MT1G DAXX ABCB10 MITF G3BP1 RUVBL1 SPTLC2 SPAG4 SMAD5 TRIB1 MAST2 LMOD1 IFIT1 TMED10 RNF121 VAMP2 CREG1 CTCF ITGB1 SEC23A ARHGEF9 NPTX2 C1QBP BUB1 IL13RA1 GRM4 E2F7 ANKRD36B UBB EXO1 PSMG1 NR4A3 GNAQ MAP1B FAS RPL11 PPM1B SLC2A3 TNIP1 KDM3A CTPS1 SYT4 UBE3B ID2 ZFAND1 CTSS NOP58 RFC2 UGT2B7 CYB561 CAMK2B PGM1 NOS3 SRM RNH1 CD55 TYMS CIAO2A AKT1 MAGEA3 PRKCD AKR7A2 H3C10 PLAGL1 CBX4 NOL11 MTHFD2 HOMER2 OGA MKI67 TP53BP2 OSTC PRKACA KIF18B NFYB BAG3 CHUK COG4 AURKB MKNK1 GUCY1B1 NOTCH3 CRYZ DNAJB6 PAK1 MRE11 PGA3 IFITM1 CARMIL1 ZNF395 CLU TOPBP1 VKORC1 CALM3 RBP1 LSM1 MMADHC RAB21 RASA1 HADH HECTD2 LIG1 PRPF4 CDKN3 IFNGR1 CDC25A NCK2 MRPS6 LSM6 BCAT1 PPP1CC MYLK TLCD3A CTTNBP2 OLFML2B SATB1 EPB41L2 PSMD3 H2BC14 CDCA5 MSH2 PSMD8 CRY1 MMP1 KIT NME2 MAP7 STAR E2F1 ATG3 STMN1 COPA ATRX CEBPB HSPBAP1 H2BC15 KCNK1 GARRE1 CBR1 BRD2 PPP2CA STIMATE EEF2 GABRB3 E2F8 VDAC1 PRMT5 MBNL2 COL11A1 GIMAP4 ZNF41 PRDX2 UCHL1 EPRS1 CPS1 SMARCC1 USP18 RAN RIPK1 MRPL14 PDS5A RFC5 TRAP1 CRTAP EXOSC4 MTA1 POLR1C GADD45G CDK6 PLA2G7 CNN1 NLRC5 PHKB HLA-DQA1 TAF9 CDCA4 DENND2D PAFAH1B1 VWF DACH1 SLC38A1 NUP107 MCM2 TPR RFC3 TMCO1 TOMM20 HK1 GMIP G6PD CYTH1 STRBP ACAA1 NEFL RPL32 ERO1A DDX42 B3GALT6 SLC71A1 PSMD12 CACNA1B SMC4 SEPHS2 ETFB CEBPZ RALGDS TP53I3 MANF SYTL1 PODXL NENF UEVLD TUBB2A CXCL14 DHX29 NCBP1 RUFY3 CTSB MYCBP PPOX NAIP SEPTIN10 COPS7A FYN NUCB2 RPL27 LIMS4 SLIT2 NOP56 NUP62 ATP1B1 CAPS PSMA7 ATP11B SLC7A5 TP53BP1 PCDHAC2 RNMT ABCF3 KIAA0753 HOMER1 FKBP1A NISCH TXNDC9 COPB2 TXLNA EFCAB14 UBE2A FOXJ3 GNB3 ASS1 KDM5B NIPSNAP1 TJP1 NEK2 GPC1 SNAI2 SEL1L PSMD9 NEUROG2 PIH1D1 ECI1 FBXL12 POLE2 NCK1 RABGGTB PI4KA USO1 KCTD5 XPNPEP1 ZNF469 METRN CDK2 CLIC4 RPLP0 HDAC2 NCAPD2 CTTN SLC35A1 AMZ2 MAP1LC3A H3C4 KAT2B GDI2 RPL6 KHDRBS3 ASGR1 TPD52L2 RPL28 KRT6A ANLN SSB CLPX CETN3 PAK4 UGDH GLDC ZBTB21 RFC4 PRUNE1 TRIP13 MAP6 IDI1 GLOD4 MAPKAPK2 RGS2 ACTN1 SCP2 AKR1C3 LRCH4 CLTC TM2D2 INPP1 P4HB FAM174A SAT1 BOD1 ZNG1F ATRAID H2AC6 TP53 TIMMDC1 MRPL15 NOC3L RUMY1 CLDN5 FASN DLL1 CHEK2 CXCL5 TAPBP DNM1 RPL35 DDR1 RRM2 IARS2 NFATC4 SPR GPATCH8 TNFSF13B ACTN2 ENDOG ADAM12 GRB10 CYP3A4 KIF2C PRKDC CSNK1A1 DHFR TM9SF2 EMX2 COMT COQ8A GRWD1 SLITRK1 HERC5 SLC35B1 ZNF165 NAT1 DUSP14 INTS3 KIF20A SORBS3 ZNF682 IQGAP1 RAC1 BAAT SEMA6D OTX2 RHOB ETS1 DUSP6 PTPN12 DCN PRKX HES5 PLEKHJ1 FBXO21 MRPL13 STAP2 GNA15 PDGFB CDC42 TXNRD2 IRF7 PLXDC2 LCE1E PAX6 GDF15 EVL SNURF PLSCR1 IKBKB VAT1 CCDC85B HSPD1 CREB1 RBM34 ATF1 PNKP DNMT3A CIAPIN1 GSTM2 SPOPL UBE2T IKBIP PUF60 MBOAT7 NCEH1 PPIL1 CYP2C19 IRF1 CAPN1 BRIP1 COXFA4 CHERP AP3M1 PPIE ABCC5 EMG1 KTN1 NPRL2 SQSTM1 NOSIP WASF3 DLD GGH PARP2 SOX4 ADAT1 ENC1 ELMOD1 SPC25 ACADL MAPK12 TGOLN2 PPM1D DNAJB4 ARIH2 BSCL2 DUSP4 KLHDC2 TNFRSF1B POP5 KIF13A CTNND1 VPS72 ENOSF1 TRUB2 POLB ZNF451 NUDT5 MEX3B GSTA5 ALDH9A1 STX1A POMZP3 NFE2L3 TERT UHRF1 COASY IFITM2 BEX3 IPO13 TRAK2 TRIB3 SEPTIN5 TSPAN1 PRKAB1 RAD50 SLC30A1 POLR2E PLK1 NET1 NPTX1 MAP4K4 CD74 GOT1 RECQL FOSB CIAO3 TPBG STEAP1 RAD51AP1 LRRC34 PRSS3 UBR7 RAI14 PSMA4 CNPY3 MAP2K5 USP7 HDAC9 EIF3C KLK2 RPL29 PCM1 CEP57 APEX1 CTH CALU TATDN2 LAT KITLG SLBP ATM FAT1 ESR2 RRAGA HSD17B10 PGRMC1 DCTN6 RPL36A CCL2 TUBA1B FCHO1 PRKACB CCNC CDK5 CEBPA CCND3 CCT6A PHF5A POLR2K KRT19 CANX CHP1 SPCS2 MRPL53 SYP SMIM15 ARID5B TRIAP1 PPP2R3C EBF1 MAPK13 CBLB ST3GAL1 NFE2L2 WIPI1 MUC20 RPS13 KDELR2 ACHE TSKU PSMD10 PSME2 AKR1B10 NAA50 PLSCR3 S100A2 DNAJB14 H1-2 CCNG2 SNRPG ATMIN UQCRQ SMC3 ITFG1 SLC6A8 CSNK1E ISL1 PXMP2 GFUS PSAT1 SRD5A1 EEF1G AOPEP HMG20B ECH1 ATP5F1C APPBP2 SUMO1 FOLH1 NGRN SEMA6A HMGCS1 PCNA GATA2 ONECUT1 CTSL SERPINE2 STAT1 ARFIP2 VIM C2CD2 LRRC41 GAPDH NR2F6 TNFAIP8 HMBS DNAJB1 STX4 KNL1 GNAI1 ALDH3A2 DPP10 EDEM1 ATP6AP1 HSPA4 ITGAE REEP5 MDH2 ETF1 CASC3 GLRX CHMP6 PHLDB2 TCEA2 PPP2R5E UBE2K SLC5A6 NRG1 ATF4 BCAS2 TIPIN AMDHD2 ERO1B ADAM8 TOMM70 MTHFD1 CORO1A TMEM50A TRIM2 KLHL24 SRSF9 PSME1 ADORA2A RPL4 PPARGC1A CSK GPHRA H2AC8 PFAS NNMT COL1A2 CASP2 SPAG5 NAT2 GNAI3 GSTP1 BLVRA MOB1A XRCC5 CRIM1 ACLY CDKN1A RNF19B GMNN TNFRSF21 RASSF1 BAX TSPAN6 WFS1 BPHL GSK3B SACK1D PDHA1 MORF4L2 CHRNB2 GLI3 ASCC3 EEF1B2 YME1L1 PYGL HS2ST1 COL1A1 ATP6V0E1 SMARCD2 EED CDH5 BCL2L13 YKT6 CTNNAL1 HSP90AB1 ZNG1A TIPARP ARPC3 MAFF TOP2A FGFR2 EIF3D TIMELESS DCUN1D4 STAT5B NHLH1 CDC20 RALA KCNJ8 FEN1 CHMP2B PTEN CCP110 PMVK CMSS1 UBE2C FSD1 EIF1 ZDHHC6 PIK3CA SEMA4B GGT1 RELA RAD51C NMT1 AMY2A CDCA3 H2AC11 ANKRD26 ALDH8A1 IER3 MYC DHX15 TALDO1 AR GADD45A NOTCH2 SPTLC1 MAPKAPK3 RPS3 ITGA4 KLF6 ANXA5 EP300 DOCK2 BNIP3L H2BC13 KLF5 HEBP1 CNDP2 ELOC GUSB SGCE DCP1B APLP1 LEPROTL1 CHKA NEIL3 TNFAIP3 RAB31 POR ATP6V1F USP22 ICMT CEL H2AC19 NOLC1 ARL1 PDHB TGFBR2 PIN1 CREBRF CLK2 ABL1 PTPRF CDKN1B MYO18A NPDC1 CASP3 SSBP2 GMPR2 ITPR2 RUMY2 GSR PPM1E SLC25A13 PGK1 EPS15 ACD TERF2IP CLK1 DAPK1 SDC1 ARRDC4 MAPK3 CACNA1A CSNK2A2 SUZ12 SDK2 LRP1 SEC62 TTK KCNF1 HSPB1 ORC6 SNRPA PIK3R1 EN1 ARPP19 DFFA MAP3K4 HELLS PKIG MAP2K4 CHMP4A TMEM65 XIAP ETV1 CYBRD1 STAT3 HACD3 PAPSS1 AEN GRIA2 CIAO2B DDC LMNA IFI27 SMNDC1 MAP2 CEBPD RBFOX3 SNCA ESPL1 MAGEA6 NRXN1 SH3GLB1 ARNT TNFRSF10B ORC4 LDLR COL16A1 ACOX1 H2AZ1 MRPS16 MDK SAMHD1 XPC IKZF1 ZNF367 MYO10 SNRPD3 FBXO5 ZMIZ1 TMEM97 ORMDL3 TOR1A RANBP2 CES2 GAGE12F CLEC4A GNB5 MVP TSC22D3 KLRC2 EIF2S2 BID G3BP2 LILRA6 TIMP1 ZNF586 ITGB1BP1 ANXA8L1 GNS EMX1 PRL CCNE2 BRCA1 ZNF274 H2AX ERBB2 ACTA1 CCT7 CCDC92 PLEKHM1 WDR12 BLTP2 YWHAZ BCL2L1 RPS27A H2BC9 BCL2 TRAM1 EPHX2 BTG2 PPP1R15A PSAP CDK13 TMBIM6 PRKAA1 SLC25A5 DMRTA1 TXNDC5 HSPA5 STOML2 TCFL5 ISOC1 AKAP8 EGFR KDM5A NUP93 ZDHHC16 PRDX1 TIMM17B NES ATG4C TMEM167A PAXIP1 HSD17B8 FIG4 B2M MCM6 MARCKS KIF18A PRSS2 MMP2 PBK NAMPT KAT6A FBXO32 NRCAM HMGCR AARS1 TMEM190 ACADM PAPOLA SNX7 GABPB1 CHAC1 JAK2 SIX1 ACAT1 SPEN FBXO11 DNM1L MEST SYT1 KLHL9 EPHA7 TSPAN3 RPA2 GUCY1A1 RPL26 HYOU1 HIKESHI OLIG2 VBP1 SLC25A46 NOTCH1 ACAT2 ZNF114 NR2F2 TCTN1 ROBO1 GREB1 RACGAP1 GSDMB COIL STXBP1 PWP1 FERMT2 KAT6B DCK AHCY MALT1 RRM1 PSMC1 GNB1 MEF2C PTTG1 APBB2 ANGPTL2 PSEN1 NFKBIE IGFBP2 RAD9A SRPX UQCRC1 SRXN1 H2AC15 SLC1A4 GTF2E2 CANT1 PDIA6 NRF1 PANK3 ASF1A PIP4K2B STXBP2 MYL1 VEGFA POLE3 GIMAP8 NEFH NT5DC2 CENPA AHRR KCTD9 ANK1 FOXO3 FPGS ENO2 HMGA2 TOMM34 POP4 TCEAL9 IFRD2 SPANXB1 NR4A2 RRS1 VAPB CERT1 ATP6V1B1 CCN2 FAIM ALDH7A1 MRPL36 ARHGEF12 CYP51A1 DNMT1 FGF2 ABCC2 H3C3 CRELD2 SLC35A5 EBF3 TXNRD1 TES NCOA3 GADD45B POLR2H MSMO1 ABCB6 SYPL1 RPL7A CS NAV1 MAPK1IP1L CCNB1 BZW2 MCM4 USP1 MPO CDK5R1 SHB P4HTM LAMP1 EIF4B RNPC3 INHBE SCARA3 NGFR HADHA RWDD4 ASNS DDIT4 IGF1R C1D CRKL FDPS SPDEF DBH SCRN1 CNOT4 SLC25A14 CKS2 F2R GALNT3 FIRRM KRT17 RPL39L EXOG RRM2B S100A14 PVR ATP11C DDX60 GGT5 DTL IDH3A GLUL EPHA3 NR3C1 MYB ST7 DLGAP5 ARIH1 GPS1 BUB1B PCMT1 SSR1 NR5A1 NDUFA13 PPP2R1A CENPH BLMH LAP3 PRKCB KEAP1 CNN3 RB1 EIF2S1 RPS27L ACTA2 IPO5 IGHMBP2 CDC16 GDPD3 COX8A METTL2A IFRD1 ADH1A MRPL12 NNT PLP2 AKAP8L CEP55 PEX3 GINS3 TBC1D31 PPP2R5A HPN ATP6V1B2 MED24 KNSTRN AIFM2 ANXA2 GAGE1 PTPRK TBX2 TRAF1 ABCC4 ARSG BLOC1S2 KCNQ2 NUP88 TAF7 PTK2 TIMM23B MED12 SMC2 MTMR2 TCF4 AASDHPPT SOS1 CHIC2 IFI44L NOL3 TIGAR DNA2 HTATSF1 ST3GAL5 STUB1 GEN1 ELAVL1 SUCLA2 ADAM10 NFKBIZ CGRRF1 DDIT3 TMEM185A DUSP1 UBA52 IRS1 SOCS1 FKBP4 PARP1 ASAH1 CD19 MBD4 BCL2L11 TK1 GNMT SLC47A1 EIF5 DPY30 MCM10 DDX10 MRPS23 GINS1 PLGLB2 PSMD14 BRD3 IDE NR2F1 NEUROD1 RBKS RAD21 DRD2 IFI6 INSM1 NCAN PPCS HMMR UNC50 IFI44 SYN1 RAB6C RRP1B DSG2 NUS1 NUF2 PCBD1 ROCK1 DUSP22 LEF1 GSTM1 PSENEN CDC45 RTN4IP1 COL2A1 SCCPDH CDT1 CDCA8 UFM1 GINS2 S100A4 CENPW PPP1CB CCND2 TBC1D9B FGF8 NQO1 EXOSC8 NPC1 CREM SRSF10 TWF2 GCLM PLIN2 ATF5 PPP1R17 CSRNP1 NAA20 FCER1G RPS5 EI24 GGCX GTF2H2C RPL17 SOD1 SULT1C2 BTK TFAP2A NUDCD3 HERPUD1 TUBA1A ZBTB41 CPSF4 LYAR LGMN APBA1 MLLT11 CD58 BCL2L2 TUBB2B VPS4B ZRANB2 OXCT1 IL23A PTPN6 CHN1 HLA-B LRP10 ETFA LBR DRAP1 CLTB RPS10 STAT4 NCAPG2 BBS10 SMAD4 OIP5 PSRC1 CENPE MPZL1 H2AZ2 ZEB2 LSS AKR1B1 SKA1 SRP72 LRRFIP2 JAK1 HDGFL3 CYC1 FN1 GNA11 PSMD2 RPS2 MYL12A HTRA1 SOX9 DCX ERBB3 ZFAND2A ASB3 IARS1 ALDOC H2BC12 SEMA3A CIB1 CD24 CCDC86 RAB11FIP2 KIF15 RPP38 PLK3 SRP9 PTPN1 SMAD3 KHDC4 GRN TLK2 RAB27A EAPP MDH1 SLC75A1 BTN3A2 ZMYM2 ZWINT POU4F1 NCAPH CLSTN1 DYNLT3 FBL ACE FSAF1 SRSF7 PAX3 TCTA AGL CDK19 DDB2 MEFV TAGLN OAZ1 SMC1A L1CAM RAB1A UQCRFS1 TRIM13 CARD8 BRPF3 PRR7 P2RX3 RPP40 FEZ2 KIF14 PRDM10 LHX2 INSIG1 ZW10 BBC3 AP2M1 HSPA13 CHAC2 RBM12B EEA1 DEPDC1B SKP1 SLC1A3 KLHL21 SLC3A2 AMIGO1 MCL1 C1S VEGFD F3 PPM1L GTF2A2 TUBG1 RPAP3 LIPA PIGF YTHDF1 SLC1A2 DIPK1A EIF3A MED21 PLEKHA7 RHOV MTFR1 MAPKAPK5 SGO2 LPCAT1 THEM4 DBNDD2 LOXL1 PRELID3B IER2 PPIA CHRNA4 DNAJA3 CCNF PCCB SPTAN1 ZNF555 DNTTIP2 TIMP2 ZWILCH CMPK2 PECAM1 PIK3R3 SLC27A1 SPAG7 RPL3 ATP5PF EIF2B1 SGCB VDAC2 EEF2K CDC7 CXCL8 XRN2 RHEB MED1 TM9SF3 UBE2L6 PHLDA1 CDC25B FGF18 TENT4A RPS18 SLC2A14 UBE2J1 ADO NME1 GABBR1 TOPORS GBF1 FGF7 ZNF587 CYCS GFOD1 CALR NFIL3 PRKG1 CCNH PIK3C3 BECN1 CTSD FZD2 ARNT2 SLC27A3 MPC2 COX6B1 KYAT3 GTPBP8 WDR3 SMAD1 ANP32E FSTL1 CDH10 HSPE1 GAA STK10 SCN3A B4GALT5 CENPK SULT1A1 NUDT21 RFX5 CTNNB1 VAV3 ATP6V0B CDH7 CDK7 PEG10 CASK PLCXD2 PHGDH PLOD3 NANOG PIK3C2B POLR2I DFFB UNKL GSTA4 AIF1 B3GAT1 USP54 DHDDS KCNK9 VGLL4 NPEPL1 DAAM1 HEXA RPL15 CD320 FDFT1 TUBA1C PSMC3 GNPDA1 AURKA NFKB2 EFNA1 DUSP3 FURIN RXYLT1 YIPF5 DCC GSTA2 SELENOW PEBP1 CPOX NDUFB3 ABCA1 PCDH8 GTF2H2 OTUD7B CYP2C9 IGF2BP2 CAT CHST11 RPS25 TGFB3 ELAC2 RFNG VAMP7 ARF4 SLC17A6 MBTPS1 RNASE4 IFITM3 MDM2 APP CCN4 NVL B4GALT2 ZNF318 MAFG WIPF2 ZNF217 ATP6V1D TMX1 H1-4 TXNIP RPN1 XPO7 TUBB3 FRS2 UBQLN2 SCOC MPDZ JKAMP NUDT9 RAB4A RPIA TM7SF3 CCNA2 MCUR1 GJA1 LAMC2 PRKN COL5A1 RNF145 ABCA6 HDAC6 DLG4 ASPM TTC4 LMNB1 SHC1 ADCY1 DEFA1B SMARCA5 NSG1 CCND1 ISG15 MIF TIAM1 PLRG1 KIF11 CISD1 SLC2A6 DHRS7 SLC35A3 RHOA SUV39H1 FOXO4 GPX4 EZH2 BIRC5 TMED7 NDUFA1 SLC6A3 LUM ATF6 ZNF260 ARID4B TEX10 UBA3 ALDH2 GOLT1B TMEM126A ORMDL2 AATF SENP6 SERTAD1 ACTL6A MNAT1 NCAM1 CSNK1D PFKFB4 ZP3 MINDY1 TSEN2 HMOX1 PACSIN3 PFKP WASHC4 ATF6B SRC BIRC2 CRABP2 RPL13A ETNK1 SCYL3 MAP1LC3B IGF1 CT45A6 CDH11 H2BC5 DEPDC1 COPZ1 RAPGEF2 SPMIP6 CREBBP LAGE3 SUMF1 CYP39A1 NFATC3 PIK3R4 TSG101 ADI1 PUS7 SLC18A2 DBF4 EPHX1 HSPA8 PRKAG1 S100A13 ADSL TGFB2 PGAM1 AMER1 KIF23 DYNLL1 FAM229B HCK FHL2 HPRT1 ENOPH1 COL4A2 LPAR2 HSPA1B NUP85 EIF1AX COL5A2 SGK2 STIL SLK ARHGAP1 PGM3 PPARA CCNB2 PTX3 PMM2 CDH2 DYRK3 ATIC NTRK1 GSTO1 PTK2B WARS1 NRIP1 RNASEH2A GCLC EXT1 HSP90B1 FAM20B NDUFV3 FASTKD5 PSMB3 HAT1 EXOSC5 PROS1 ATAD5 EBNA1BP2 MTF2 JUN CNTN1 HES1 ASF1B GIN1 CPNE3 BMF ALG8 CAST B4GAT1 GAGE2A ANXA7 REL GPHRB SCAND1 COA6 SNX13 GPI NFKB1 TUBB6 MTR ITPR1 MRPS17 MYL4 NFKBIA
